Paper: PMC11390249
Gene lists read by software from the paper's tables and supplementary files (Rummagene). Names were converted to human gene symbols, whatever the organism studied; row order is not kept.

Column: jgo-35-e69-s005.xls-jgo-35-e69-s005-Table_S5_All_genomic_alterations_pathways_and_their_associations_with_survival_outcomes
Genes (33): ARFRP1, ARID1A, CCNE1, CDK4, CDKN2A, CREBBP, DNMT3A, ERBB2, ERBB3, FBXW7, FGFR2, GNAS, KDM6A, KEAP1, KRAS, LYN, MDM2, MET, MLH1, MYC, NBN, NSD3, PIK3CA, PPP2R1A, PRKCI, PTEN, RAD21, RET, SMARCB1, TERT, TP53, U2AF1, ZNF217

Column: jgo-35-e69-s006.xls-jgo-35-e69-s006-Table_S6_Genomic_alterations_and_their_associations_with_response_and_clinical_benefit_with_bevacizumab_and_immune_checkpoint_inhibitors
Genes (13): ARID1A, CDKN2A, FBXW7, FGFR2, GNAS, KRAS, MET, MYC, NBN, PIK3CA, SMARCB1, TERT, TP53
